Paper: PMC9655126
Source: Rummagene, which extracts columns of genes from supplementary tables. Genes are given as human symbols even where the study used another organism, and not in the table's order.

Column: ijms-23-13471.nxml--Gene
Caption: targets with a degree value ≥ 15 played a vital role in the network (**Table 2**)  Topology analysis of the hub targets protein-protein interactionsAKT1EGFRMMP9CASP3MMP2IL2STAT1JAK2PPARGHMOX1NOS3MDM2LCKKITAKT2NOS2IGF1RXIAPGCRRAF1ACEVDRTGM2TGFB2JAK3BTKRARAMMP13FGFR1ALATMETGSTP1ZAP70MIFG6PDGSTM1TGFR1SAHHC1SELNEGALK1
Genes (39): JAK2, GALK1, KIT, MET, MMP2, JAK3, NR3C1, MDM2, STAT1, NOS3, LCK, CASP3, TGFB2, HMOX1, GSTM1, G6PD, GSTP1, AKT2, EGFR, RARA, ZAP70, PPARG, AHCY, MMP9, IGF1R, TGM2, SERPINA1, BTK, MMP13, AKT1, XIAP, FGFR1, ACE, C1S, NOS2, IL2, RAF1, VDR, MIF

Column: ijms-23-13471.nxml--Name
Genes (38): RARA, GALK1, EGFR, GSTM1, IGF1R, ACE, MMP9, MMP13, MDM2, TGFB2, NOS2, AKT2, CASP3, MMP2, STAT1, MIF, FGFR1, JAK2, G6PD, PPARG, XIAP, BTK, ZAP70, NR3C1, MET, TGM2, VDR, RAF1, IL2, JAK3, GSTP1, NOS3, KIT, LCK, AHCY, HMOX1, AKT1, C1S
